Paper: PMC12779569
Gene lists read by software from the paper's tables and supplementary files (Rummagene). Names were converted to human gene symbols, whatever the organism studied; row order is not kept.

Column: 41586_2025_9820_MOESM3_ESM.xlsx-Suppl_Table_46-Unnamed_6
Genes (619): ABCB9 ABCC10 ABCF1 ACBD4 ACO2 ACTR5 ACVR2A ADAMTSL3 ADARB1 ADARB2 ADCY2 ADGRA2 ADK AGK ALDOA ALG10B ALMS1 ALPK3 AMBRA1 AMT ANK3 ANKRD44 ANKS1B ANO10 ANP32E ANTXR2 ANXA7 AP3B2 AP3M1 APEH APH1A AREL1 ARHGAP1 ARHGAP27 ARHGEF28 ARID4A ARIH2 ARL17B ARMC1 ASCC3 ASCL1 ASH2L ASPHD1 ASXL3 ATG13 ATG2A ATP6V0A2 ATRAID ATXN7 AURKB BAD BAG4 BAG5 BAK1 BAP1 BBX BCL11A BLTP1 BMAL1 BORCS6 BORCS7 BPTF BSN BTAF1 BTBD1 BTN2A1 BUB1B C15orf40 C17orf58 C3orf62 C8orf88 CACNA1D CACNB2 CAD CAMK2G CAMKV CARD19 CCDC146 CCDC32 CCDC43 CCDC51 CCDC71 CCDC88B CCHCR1 CD276 CDC23 CDC27 CDIPT CDK2AP1 CEBPZ CEBPZOS CELF4 CELSR3 CEP170 CFAP90 CGREF1 CHADL CHCHD1 CHMP1A CHRNA5 CIRSR CKB CLIP2 CLOCK CLP1 CNNM2 CNPY3 CNTN4 COA8 COL7A1 COMTD1 COX6A1 COX8A CPEB3 CPNE8 CREB1 CRHR1 CSE1L CTC1 CTNNA1 CTNND1 CTTN CTTNBP2 CUEDC2 CUL3 CUL7 CUL9 CYP2D6 DAG1 DALRD3 DARS2 DBF4B DCAF10 DDHD2 DDR1 DDX27 DDX55 DECR1 DESI1 DGKZ DIAPH3 DIMT1 DISP2 DNAH1 DNAJC19 DNAJC4 DNPH1 DOC2A DOCK4 DPYSL5 DTX2 DYNLL1 DYRK1A EFNA5 EIF3M EIF4H ELAVL4 ELFN1 EML1 ENC1 EP300 EPHA10 EPHA7 ERCC6L2 ESRRA EXOC4 EXOSC3 FADS1 FADS2 FAF1 FAM120A FAM120AOS FAM13C FAM168A FAM53C FANCA FANCL FAP FARP1 FBXL15 FBXW11 FEN1 FERMT3 FGFR1 FKBP2 FKBP4 FLRT1 FMNL1 FOXP1 FOXP2 FTH1 FXR1 GANAB GATAD2A GATC GIGYF2 GLT8D1 GLYCTK GNAI2 GNL3 GNMT GPM6A GPR137 GPX1 GRIA1 GRIN2A GRM4 GSDME GTF2IRD1 GTF2IRD2 GTF2IRD2B H2AZ1 H4C8 HARBI1 HDGFL3 HES7 HEXB HEXIM2 HIP1R HLA-B HLA-C HLA-E HOMER2 HSPA9 HSPB1 HSPD1 HSPE1 HTT IFRD1 IFRD2 ILRUN IMPDH2 INA INAFM2 INCENP INKA1 INO80E INPP5B INSYN1 IP6K1 IP6K2 IPO11 IREB2 IRF3 ITFG2 ITPR3 IVD KANSL1 KAT6B KCTD10 KCTD13 KDM2B KDM4A KHK KIAA1143 KIF21A KIF22 KIF2A KLC1 KLC4 KLF7 KLHDC3 KLHDC8B KLHL20 KMT2E KMT5A KNL1 KNSTRN KNTC1 KPNA2 L3MBTL2 LAMB2 LAMTOR3 LAT2 LCMT2 LETM2 LHFPL2 LIMK1 LINGO1 LRFN5 LRP1 LRRC37A LRRC37A2 LRRC73 LRRN3 LRSAM1 LSM1 LSMEM1 MACROD1 MAD1L1 MAN1A2 MAP4 MAPT MARCHF5 MARK2 MARK3 MATR3 MAU2 MAZ MC1R MDGA2 MDK MEA1 MED19 METAP1D METTL21A METTL9 MMAB MON1A MPHOSPH9 MPV17 MRPL2 MRPS30 MSRA MSS51 MST1 MST1R MTF1 MTMR9 MTRFR MTRR MTTP MVK MVP MYRF MYT1L NAA40 NBN NCAM1 NCAN NCKIPSD NDST2 NDUFA13 NDUFA6 NDUFAF3 NDUFAF7 NECAB1 NEK4 NEMP1 NGEF NICN1 NISCH NKAPL NMB NME6 NOTCH4 NPM1 NRDC NRXN2 NSD3 NSF NT5C2 NT5DC2 NWD2 NXPH4 OGFOD2 ORC4 OSBP2 OTUB1 P4HTM PACRG PAIP2 PAX6 PBRM1 PBX1 PCGF6 PCLO PDCD11 PDE4B PEBP1 PER1 PES1 PEX6 PFAS PFKFB4 PGBD1 PGPEP1 PHF7 PHKG2 PITPNM2 PLCB2 PLCB3 PLCD3 PLCL1 PLEKHM1 PLEKHO1 PLPBP PLPP5 PLXNB1 PMM1 POFUT4 POLR1C POMZP3 POP5 POR PPP1R13B PPP1R14B PPP1R16B PPP2R5B PPP2R5D PPP3CA PPP3CB PRDX5 PRDX6 PRKAR2A PRKD3 PRKN PRMT1 PRRT2 PSD PSMA4 PSMD14 PTBP3 PTCH1 PTGIS PTK7 PTPRF PTPRJ PXN QARS1 QPRT QRICH1 QSER1 R3HDM2 RAB27B RAB3B RAB6A RALGPS1 RANGAP1 RANGRF RAPGEF4 RBM5 RBM6 RBX1 RCN1 RCOR2 REEP2 RERE RFC2 RFTN2 RHOA RILPL1 RINT1 RMDN3 RNF10 RNF123 RNF34 RPL12 RPS6KA4 RRP36 RSRC1 RSRC2 SALL1 SAMD8 SAT2 SATB1 SATB2 SAXO4 SBNO1 SCAF1 SCOC SDCCAG8 SDK1 SEC11A SEC24C SELENOH SEMA3F SEMA3G SEMA6D SEPTIN3 SEZ6L2 SF1 SF3A3 SF3B1 SFMBT1 SHANK2 SHISA5 SIAE SKIC8 SLC25A12 SLC25A20 SLC26A6 SLC38A3 SLC4A10 SLC5A6 SLC9C2 SMDT1 SNAP91 SOX6 SP4 SPA17 SPATA33 SPCS1 SPG7 SPINDOC SPIRE2 SPPL3 SRD5A3 SRF SRRM3 STAB1 STAC3 STAU1 STIMATE STIP1 STK10 STK24 STK4 STYXL1 SUDS3 SUGP1 SUSD1 TACC1 TAOK2 TAOK3 TBC1D5 TBR1 TCAIM TCF19 TCF20 TCF25 TCF4 TCTA TEF TENM2 TIMM10 TJAP1 TLCD3B TM6SF1 TMA7 TMED2 TMEM106B TMEM107 TMEM165 TMEM178B TMEM219 TMEM258 TMEM42 TMEM64 TMX2 TNFAIP2 TOB2 TOX TRAF3 TRAIP TRIAP1 TRMT112 TRMT61A TSSK6 TTBK1 TTC12 TTF2 TUBB3 UBA7 UBE3B UCN UGT8 UQCC2 UQCC5 UQCRC1 USP19 USP24 USP4 USP54 VAMP2 VARS2 VCL VDAC2 VEGFB VPS37B VPS45 VRK2 VSIG10 WBP1L WBP2NL WDR6 WDR73 WDR82 WSCD2 XPNPEP3 XRCC3 XRCC6 YJEFN3 YLPM1 YPEL3 ZBTB18 ZBTB20 ZBTB34 ZBTB37 ZC3H7B ZDHHC5 ZEB2 ZFTA ZFYVE21 ZKSCAN4 ZKSCAN7 ZKSCAN8 ZMYND11 ZNF184 ZNF197 ZNF276 ZNF318 ZNF35 ZNF391 ZNF408 ZNF445 ZNF592 ZNF660 ZNF747 ZNF768 ZNF778 ZNF79 ZNF852 ZNFX1 ZSCAN2 ZSCAN23 ZSCAN26 ZSCAN31 ZSWIM8

Column: 41586_2025_9820_MOESM3_ESM.xlsx-Suppl_Table_46-Unnamed_7
Genes (619): ABCB9 ABCC10 ABCF1 ACBD4 ACO2 ACTR5 ACVR2A ADAMTSL3 ADARB1 ADARB2 ADCY2 ADGRA2 ADK AGK ALDOA ALG10B ALMS1 ALPK3 AMBRA1 AMT ANK3 ANKRD44 ANKS1B ANO10 ANP32E ANTXR2 ANXA7 AP3B2 AP3M1 APEH APH1A AREL1 ARHGAP1 ARHGAP27 ARHGEF28 ARID4A ARIH2 ARL17B ARMC1 ASCC3 ASCL1 ASH2L ASPHD1 ASXL3 ATG13 ATG2A ATP6V0A2 ATRAID ATXN7 AURKB BAD BAG4 BAG5 BAK1 BAP1 BBX BCL11A BLTP1 BMAL1 BORCS6 BORCS7 BPTF BSN BTAF1 BTBD1 BTN2A1 BUB1B C15orf40 C17orf58 C3orf62 CACNA1D CACNB2 CAD CAMK2G CAMKV CARD19 CCDC146 CCDC32 CCDC43 CCDC51 CCDC71 CCDC88B CCHCR1 CD276 CDC23 CDC27 CDIPT CDK2AP1 CEBPZ CELF4 CELSR3 CEP170 CFAP90 CGREF1 CHADL CHCHD1 CHMP1A CHRNA5 CKB CLIP2 CLOCK CLP1 CNNM2 CNPY3 CNTN4 COA8 COL7A1 COMTD1 COX6A1 COX8A CPEB3 CPNE8 CREB1 CRHR1 CSE1L CTC1 CTNNA1 CTNND1 CTTN CTTNBP2 CUEDC2 CUL3 CUL7 CUL9 CYP2D6 DAG1 DALRD3 DARS2 DBF4B DCAF10 DCP1A DDHD2 DDR1 DDX27 DDX55 DECR1 DESI1 DGKZ DIAPH3 DIMT1 DISP2 DNAH1 DNAJC19 DNAJC4 DNPH1 DOC2A DOCK4 DPYSL5 DTX2 DYNLL1 DYRK1A EFNA5 EIF3M EIF4H ELAVL4 ELFN1 EML1 ENC1 EP300 EPHA10 EPHA7 ERCC6L2 ESRRA EXOC4 EXOSC3 FADS1 FADS2 FAF1 FAM120A FAM120AOS FAM13C FAM168A FAM53C FANCA FANCL FAP FARP1 FBXL15 FBXW11 FEN1 FERMT3 FGFR1 FKBP2 FKBP4 FLRT1 FMNL1 FOXP1 FOXP2 FTH1 FXR1 GANAB GATAD2A GATC GIGYF2 GLT8D1 GLYCTK GNAI2 GNL3 GNMT GPM6A GPR137 GPX1 GRIA1 GRIN2A GRM4 GSDME GTF2I GTF2IRD1 GTF2IRD2 GTF2IRD2B H2AZ1 H3C8 H4C8 HARBI1 HDGFL3 HES7 HEXB HEXIM2 HIP1R HLA-B HLA-C HLA-E HOMER2 HSPA9 HSPB1 HSPD1 HSPE1 HTT IFRD1 IFRD2 ILRUN IMPDH2 INA INAFM2 INCENP INKA1 INO80E INPP5B INSYN1 IP6K1 IP6K2 IPO11 IREB2 IRF3 ITFG2 ITPR3 IVD KANSL1 KAT6B KCTD10 KCTD13 KDM2B KDM4A KHK KIAA1143 KIF21A KIF22 KIF2A KLC1 KLC4 KLF7 KLHDC3 KLHDC8B KLHL20 KMT2E KMT5A KNL1 KNSTRN KNTC1 KPNA2 L3MBTL2 LAMB2 LAMTOR3 LAT2 LCMT2 LETM2 LHFPL2 LIMK1 LINGO1 LRFN5 LRP1 LRRC37A LRRC37A2 LRRC73 LRRN3 LRSAM1 LSM1 LSMEM1 MACROD1 MAD1L1 MAN1A2 MAP4 MAPT MARK2 MARK3 MATR3 MAU2 MAZ MC1R MDGA2 MDK MEA1 MED19 METAP1D METTL21A METTL9 MMAB MON1A MPHOSPH9 MPV17 MRPL2 MRPS30 MSRA MSS51 MST1 MST1R MTF1 MTMR9 MTRFR MTRR MTTP MVK MVP MYRF MYT1L NAA40 NBN NCAM1 NCAN NCKIPSD NDST2 NDUFA13 NDUFA6 NDUFAF3 NDUFAF7 NECAB1 NEK4 NEMP1 NGEF NICN1 NISCH NKAPL NMB NME6 NOTCH4 NPM1 NRDC NRXN2 NSD3 NSF NT5C2 NT5DC2 NWD2 NXPH4 OGFOD2 ORC4 OSBP2 OTUB1 P4HTM PACRG PAGR1 PAIP2 PAK6 PAX6 PBRM1 PBX1 PCGF6 PCLO PDCD11 PDE4B PEBP1 PER1 PES1 PEX6 PFAS PFKFB4 PGBD1 PGPEP1 PHF7 PHKG2 PITPNM2 PLCB2 PLCB3 PLCD3 PLCL1 PLEKHM1 PLEKHO1 PLPBP PLPP5 PLXNB1 PMM1 POFUT4 POLR1C POM121C POMZP3 POP5 POR PPP1R13B PPP1R14B PPP1R16B PPP2R5B PPP2R5D PPP3CA PPP3CB PRDX5 PRDX6 PRKAR2A PRKD3 PRKN PRMT1 PRRT2 PSD PSMA4 PSMD14 PTBP3 PTCH1 PTGIS PTK7 PTPRF PTPRJ PXN QPRT QRICH1 QSER1 R3HDM2 RAB27B RAB3B RAB6A RALGPS1 RANGAP1 RANGRF RAPGEF4 RBM5 RBM6 RBX1 RCC1L RCN1 RCOR2 REEP2 RERE RFC2 RFTN2 RHOA RILPL1 RINT1 RMDN3 RNF10 RNF123 RNF34 RPL12 RPS6KA4 RRP36 RSRC1 RSRC2 SALL1 SAMD8 SAT2 SATB1 SATB2 SAXO4 SBNO1 SCAF1 SCOC SDCCAG8 SDK1 SEC11A SEC24C SELENOH SEMA3F SEMA3G SEMA6D SEZ6L2 SF1 SF3A3 SF3B1 SFMBT1 SHANK2 SHISA5 SIAE SKIC8 SLC25A12 SLC25A20 SLC26A6 SLC38A3 SLC4A10 SLC5A6 SLC9C2 SMDT1 SNAP91 SOX6 SP4 SPA17 SPATA33 SPCS1 SPG7 SPINDOC SPIRE2 SPPL3 SRD5A3 SRF SRRM3 STAB1 STAC3 STAU1 STIMATE STIP1 STK10 STK24 STK4 STYXL1 SUDS3 SUGP1 SUSD1 TACC1 TAOK2 TAOK3 TBC1D5 TBR1 TCAIM TCF19 TCF20 TCF25 TCF4 TCTA TEF TENM2 TIMM10 TJAP1 TLCD3B TM6SF1 TMA7 TMED2 TMEM106B TMEM107 TMEM165 TMEM178B TMEM219 TMEM258 TMEM42 TMEM64 TMX2 TNFAIP2 TOB2 TOX TRAF3 TRAIP TRIAP1 TRMT112 TRMT61A TSSK6 TTBK1 TTC12 TTF2 TUBB3 UBA7 UBE3B UCN UGT8 UQCC2 UQCC5 UQCRC1 USP19 USP24 USP4 USP54 VAMP2 VARS2 VCL VDAC2 VEGFB VPS37B VPS45 VRK2 VSIG10 WBP1L WBP2NL WDR6 WDR73 WDR82 WSCD2 XPNPEP3 XRCC3 XRCC6 YJEFN3 YLPM1 YPEL3 ZBTB18 ZBTB20 ZBTB34 ZBTB37 ZC3H7B ZDHHC5 ZEB2 ZFTA ZFYVE21 ZKSCAN4 ZKSCAN7 ZKSCAN8 ZMYND11 ZNF184 ZNF197 ZNF276 ZNF318 ZNF35 ZNF391 ZNF408 ZNF445 ZNF592 ZNF660 ZNF747 ZNF768 ZNF778 ZNF79 ZNF852 ZNFX1 ZSCAN2 ZSCAN23 ZSCAN31 ZSWIM8

Column: 41586_2025_9820_MOESM3_ESM.xlsx-Suppl_Table_47-Unnamed_6
Genes (495): ABCB9 ABCC10 ACO2 ACSBG1 ACVR2A ADAMTSL3 ADARB1 ADARB2 ADCY2 ADK ADRA2C AGAP5 AKAP13 ALG10B ALMS1 AMBRA1 AMIGO3 AMT ANAPC5 ANGPTL2 ANK3 ANKRD11 ANKRD44 ANKS1B ANO10 AP3B2 AP3M1 APH1A AREL1 ARHGAP1 ARHGEF28 ARID4A ARIH2 ARL17A ARL17B ARL6IP4 AS3MT ASCC3 ASXL3 ATG13 ATXN7 B4GALT2 BAG4 BAG5 BAIAP2 BAP1 BBX BLTP1 BMAL1 BORCS6 BORCS7 BPTF BTAF1 BTBD1 BTN2A1 C12orf43 C15orf40 C17orf58 C1orf56 C3orf62 C8orf88 CACNB2 CAMK2G CAMKK2 CAMKV CCDC32 CCDC71 CCDC88B CD40 CDIPT CDK10 CDK2AP1 CEBPZ CEBPZOS CELF4 CERS6 CFAP90 CGREF1 CHADL CHLSN CHRM4 CIRSR CLOCK CNNM2 CNTN4 COA8 COL7A1 COQ5 COX19 COX8A CPEB1 CPEB3 CPNE7 CPNE8 CREB1 CREB3L1 CRHR1 CSDC2 CSE1L CTC1 CTNND1 CTSB CTSK CUL3 CUL7 CUL9 DAG1 DAGLA DALRD3 DARS2 DDHD2 DDX27 DENR DESI1 DGKZ DIMT1 DISP2 DLST DNAH1 DNAJC19 DNAJC9 DNPH1 DOC2A DOCK4 DPF2 DPYSL5 DRC4 DYRK1A EEF1AKMT3 EFNA5 EIF3B EIF3M ELAVL4 ELOVL7 EML1 ENC1 EP300 EPHA10 ESR1 EXOC4 FADS1 FADS2 FAF1 FAM120A FAM120AOS FAM167A FAM168A FAM53C FANCA FANCL FARP1 FCGR1A FEN1 FKBP9 FLRT1 FMNL1 FOXP1 FOXP2 FXR1 GATAD2A GATC GIGYF2 GLT8D1 GMPPB GNAI2 GNL3 GOLGA6L4 GPR27 GPX1 GRIK3 GRIN2A GRK4 GSDME GSTO2 GTF2IRD2 HAPLN4 HARBI1 HDGFL3 HLA-B HLA-DQB1 HOMER2 HSD3B7 HSDL2 HSPA9 HSPD1 HSPE1 HTR3B HTT HYAL2 HYAL3 HYI HYKK IMPDH2 INA INPP5B INSYN1 IP6K2 IP6K3 IREB2 IRF3 ITIH4 IVD KANSL1 KCNB1 KCTD10 KCTD13 KDM2B KHK KIF2A KLC1 KLF7 KLHDC8B KLHL20 KMT2E KMT5A KNSTRN KPNA2 L3MBTL2 LAMB2 LCMT2 LEPR LETM2 LHFPL2 LINGO1 LRFN5 LRMDA LRRC37A LRRC37A2 LRRC43 LSM1 MACROD1 MAD1L1 MAFK MAN1A2 MAP4 MAPRE3 MAPT MAU2 MCHR1 MDGA2 MDK MED19 MEI1 METAP1D METTL21A METTL9 MICALL2 MLXIP MMAB MON1A MPHOSPH9 MRM2 MRPL48 MRPS30 MRPS33 MSRA MTRFR MVK MVP MYT1L NAA40 NAGA NCAM1 NCAN NCKIPSD NDST2 NDUFA6 NDUFAF3 NDUFAF7 NECAB1 NEK4 NGEF NICN1 NISCH NMB NMU NOP14 NPM1 NRDC NRGN NRXN2 NSD3 NSF NT5C2 NT5C3A NT5DC2 NUDT1 OGFOD2 ORC4 OSBP2 OTUB1 P2RX7 P4HTM PACRG PAX6 PBRM1 PCLO PER1 PEX6 PFAS PGBD1 PGPEP1 PINX1 PITPNM2 PLCB3 PLCL1 PLEKHB1 PLEKHM1 PLPP5 POFUT4 POLD3 POLR3H POMZP3 POR PPA2 PPM1M PPP1R13B PPP1R14B PPP1R16B PPP3CA PREB PRKAR2A PRKD3 PRKN PRMT1 PRPH2 PRRT2 PSMA4 PSMG3 PTBP3 PTCH1 PTK7 PTN PTPRF PTPRJ PTTG1IP PYGM QARS1 QPCT QRICH1 QSER1 RAB27B RAB35 RAB3B RAB6A RALGPS1 RANGAP1 RAPGEF4 RARRES1 RBM6 RBX1 RCN1 RCOR2 RERE RFTN2 RGS12 RHBDD2 RHOA RHOV RMDN3 RNF123 RNF34 RP9 RPL13 RPL7L1 RPUSD2 RSRC1 SALL1 SBNO1 SCAF1 SCAMP1 SDK1 SEC11A SEC24C SEMA3B SEMA6D SEPTIN3 SF3A3 SF3B1 SFMBT1 SHANK2 SHISA5 SLC25A12 SLC25A17 SLC38A3 SLC45A1 SLX9 SMDT1 SMIM45 SMYD5 SNAP91 SNORC SNRNP35 SNX15 SNX8 SORCS3 SOX6 SP4 SPATA33 SPCS1 SPG7 SPINDOC SPIRE2 SPPL3 SRD5A3 SRF STAB1 STAU1 STH STIMATE STIMATE-MUSTN1 STIP1 STK24 STK4 SUDS3 SUGP1 SUSD1 SYT12 TAOK2 TAOK3 TBC1D5 TCAIM TCF20 TCF25 TCF4 TCTA TIMM10 TKT TLCD3B TM6SF1 TM9SF2 TMA7 TMEM106B TMEM107 TMEM120A TMEM165 TMEM219 TMEM258 TMEM42 TMEM98 TMPRSS5 TMX2 TPRKB TRAF3 TREX1 TRMT61A TSFM TTC12 TUBB3 UBA7 UBE3B UQCC2 UQCC5 USP24 USP4 VAMP2 VCL VPS45 VPS51 VPS9D1 VRK2 WBP1L WBP2NL WDR6 WDR73 WNT3 WSCD2 XKR6 XPNPEP3 XRCC3 YJEFN3 ZBTB20 ZC3H7B ZEB2 ZFP64 ZFTA ZFYVE21 ZKSCAN7 ZNF14 ZNF184 ZNF197 ZNF276 ZNF318 ZNF35 ZNF391 ZNF408 ZNF445 ZNF501 ZNF502 ZNF592 ZNF660 ZNF852 ZNFX1 ZSCAN2 ZSCAN31

Column: 41586_2025_9820_MOESM3_ESM.xlsx-Suppl_Table_47-Unnamed_7
Genes (493): ABCB9 ABCC10 ACO2 ACSBG1 ACVR2A ADAMTSL3 ADARB1 ADARB2 ADCY2 ADK ADRA2C AGAP5 AKAP13 ALG10B ALMS1 AMBRA1 AMIGO3 AMT ANAPC5 ANGPTL2 ANK3 ANKRD11 ANKRD44 ANKS1B ANO10 AP3B2 AP3M1 APH1A AREL1 ARHGAP1 ARHGEF28 ARID4A ARIH2 ARL17A ARL17B ARL6IP4 AS3MT ASCC3 ASXL3 ATG13 ATXN7 B4GALT2 BAG4 BAG5 BAIAP2 BAP1 BBX BLTP1 BMAL1 BORCS6 BORCS7 BPTF BTAF1 BTBD1 BTN2A1 C12orf43 C15orf40 C17orf58 C1orf56 C3orf62 CACNB2 CAMK2G CAMKK2 CAMKV CCDC32 CCDC39 CCDC71 CCDC88B CD40 CDIPT CDK10 CDK2AP1 CEBPZ CELF4 CERS6 CFAP90 CGREF1 CHADL CHLSN CHRM4 CLOCK CNNM2 CNTN4 COA8 COL7A1 COQ5 COX19 COX8A CPEB1 CPEB3 CPNE7 CPNE8 CREB1 CREB3L1 CRHR1 CSDC2 CSE1L CTC1 CTNND1 CTSB CTSK CUL3 CUL7 CUL9 DAG1 DAGLA DALRD3 DARS2 DDHD2 DDX27 DENR DESI1 DGKZ DIMT1 DISP2 DLST DNAH1 DNAJC19 DNAJC9 DNPH1 DOC2A DOCK4 DPF2 DPYSL5 DRC4 DYRK1A EEF1AKMT3 EFNA5 EIF3B EIF3M ELAVL4 ELOVL7 EML1 ENC1 EP300 EPHA10 ESR1 EXOC4 FADS1 FADS2 FAF1 FAM120A FAM120AOS FAM167A FAM168A FAM53C FANCA FANCL FARP1 FCGR1A FEN1 FKBP9 FLRT1 FMNL1 FOXP1 FOXP2 FXR1 GATAD2A GATC GIGYF2 GLT8D1 GMPPB GNAI2 GNL3 GOLGA6L4 GPR27 GPX1 GRIK3 GRIN2A GRK4 GSDME GSTO2 GTF2I GTF2IRD2 HAPLN4 HARBI1 HDGFL3 HLA-B HLA-DQB1 HOMER2 HSD3B7 HSDL2 HSPA9 HSPD1 HSPE1 HTR3B HTT HYAL2 HYAL3 HYI HYKK IMPDH2 INA INPP5B INSYN1 IP6K2 IP6K3 IREB2 IRF3 ITIH4 IVD KANSL1 KCNB1 KCTD10 KCTD13 KDM2B KHK KIF2A KLC1 KLF7 KLHDC8B KLHL20 KMT2E KMT5A KNSTRN KPNA2 L3MBTL2 LAMB2 LCMT2 LEPR LETM2 LHFPL2 LINGO1 LRFN5 LRMDA LRRC37A LRRC37A2 LRRC43 LSM1 MACROD1 MAD1L1 MAFK MAN1A2 MAP4 MAPRE3 MAPT MAU2 MCHR1 MDGA2 MDK MED19 MEI1 METAP1D METTL21A METTL9 MICALL2 MLXIP MMAB MON1A MPHOSPH9 MRM2 MRPL48 MRPS21 MRPS30 MRPS33 MSRA MTRFR MVK MVP MYT1L NAA40 NAGA NCAM1 NCAN NCKIPSD NDST2 NDUFA6 NDUFAF3 NDUFAF7 NECAB1 NEK4 NGEF NICN1 NISCH NMB NMU NOP14 NPM1 NRDC NRGN NRXN2 NSD3 NSF NT5C2 NT5C3A NT5DC2 NUDT1 OGFOD2 ORC4 OSBP2 OTUB1 P2RX7 P4HTM PACRG PAX6 PBRM1 PCLO PER1 PEX6 PFAS PGBD1 PGPEP1 PINX1 PITPNM2 PLCB3 PLCL1 PLEKHB1 PLEKHM1 PLPP5 POFUT4 POLD3 POLR3H POMZP3 POR PPA2 PPM1M PPP1R13B PPP1R14B PPP1R16B PPP3CA PREB PRKAR2A PRKD3 PRKN PRMT1 PRPH2 PRRT2 PSMA4 PSMG3 PTBP3 PTCH1 PTK7 PTN PTPRF PTPRJ PTTG1IP PYGM QPCT QRICH1 QSER1 RAB27B RAB35 RAB3B RAB6A RALGPS1 RANGAP1 RAPGEF4 RARRES1 RBM6 RBX1 RCN1 RCOR2 RERE RFTN2 RGS12 RHBDD2 RHOA RHOV RMDN3 RNF123 RNF34 RP9 RPL13 RPL7L1 RPUSD2 RSRC1 SALL1 SBNO1 SCAF1 SCAMP1 SDK1 SEC11A SEC24C SEMA3B SEMA6D SF3A3 SF3B1 SFMBT1 SHANK2 SHISA5 SLC25A12 SLC25A17 SLC38A3 SLC45A1 SLX9 SMDT1 SMIM45 SMYD5 SNAP91 SNORC SNRNP35 SNX15 SNX8 SORCS3 SOX6 SP4 SPATA33 SPCS1 SPG7 SPINDOC SPIRE2 SPPL3 SRD5A3 SRF STAB1 STAU1 STH STIMATE STIMATE-MUSTN1 STIP1 STK24 STK4 SUDS3 SUGP1 SUSD1 SYT12 TAOK2 TAOK3 TBC1D5 TCAIM TCF20 TCF25 TCF4 TCTA TIMM10 TKT TLCD3B TM6SF1 TM9SF2 TMA7 TMEM106B TMEM107 TMEM120A TMEM165 TMEM219 TMEM258 TMEM42 TMEM98 TMPRSS5 TMX2 TPRKB TRAF3 TREX1 TRMT61A TSFM TTC12 TUBB3 UBA7 UBE3B UQCC2 UQCC5 USP24 USP4 VAMP2 VCL VPS45 VPS51 VPS9D1 VRK2 WBP1L WBP2NL WDR6 WDR73 WNT3 WSCD2 XKR6 XPNPEP3 XRCC3 YJEFN3 ZBTB20 ZC3H7B ZEB2 ZFP64 ZFTA ZFYVE21 ZKSCAN7 ZNF14 ZNF184 ZNF197 ZNF276 ZNF318 ZNF35 ZNF391 ZNF408 ZNF445 ZNF501 ZNF502 ZNF592 ZNF660 ZNF852 ZNFX1 ZSCAN2 ZSCAN31
